Gene lists read by software from the paper's tables and supplementary files (Rummagene). Names were converted to human gene symbols, whatever the organism studied; row order is not kept.

Genes (10): HOXD1, HOXD10, HOXD11, HOXD12, HOXD13, HOXD3, HOXD4, HOXD8, HOXD9, LNPK
Column: 41467_2023_43849_MOESM11_ESM.xlsx-5g-Unnamed_0; 41467_2023_43849_MOESM11_ESM.xlsx-S22e-Unnamed_0; 41467_2023_43849_MOESM11_ESM.xlsx-S22j-Unnamed_0
Caption: for their WT littermate controls, n = 2. Source data are provided as a **Source Data**  Source Data

Paper: PMC10703910
